Paper: PMC6099349
Source: Rummagene, which extracts columns of genes from supplementary tables. Genes are given as human symbols even where the study used another organism, and not in the table's order.

Column: ART-70-1331-s001.docx-0-GeneSymbol
Caption: refined the list of 64 up‐regulated genes to those genes that were induced by >**1**  Click here for additional data file
Genes (21): FKBP5, ECHDC3, IRAK3, TSC22D3, IL1R2, DUSP1, ZBTB16, TLR2, HSPA6, PEA15, PHC2, FAR2, ACSL1, CEBPD, SPTLC2, IRS2, SLAMF7, CRISPLD2, SLA, MAN2A2, CX3CR1
